Paper: PMC10241513
Source: Rummagene, which extracts columns of genes from supplementary tables. Genes are given as human symbols even where the study used another organism, and not in the table's order.

Column: elife-82619-supp1.xlsx-Supplementary_File_1g-Unnamed_1
Caption: heart proteomic analysis in the HMDP (72 strains, n=2–3 mice, female sex; listed in **Supplementary file 1a**)  Supplementary tables.(a) List of HMDP strains used for proteomic analyses and their respective genotypes at the three loci. (b) Five modules of WGCNA and their corresponding proteins. (c) List of proteins associated with chr13 locus listed in Figure 2A. The associated P values between the respective proteins and chr13 locus eigengene pSNP are listed. (d) List of proteins associated with chr17 locus listed in Figure 3A. The associated P values between the respective proteins and chr17 locus eigengene pSNP are listed. (e) List of proteins associated with chr7 locus listed in Figure 4A. The associated P values between the respective proteins and chr7 locus eigengene pSNP are listed. (f) Scoring of miRNA targeting Ndufs4 by nine algorithms and one dataset of experimental validation. (g) List of differentially abundant proteins between the control and Ndufs4-cKO groups, and their P values shown in Figure 2. Only proteins that passed the signifcant cut-off (abs[log2FC]>1 and Padj <0.001) are listed. Proteins overlapping chr13 locus are shown in blue font. (h) List of 157 mt-eQTL (LOD >6) across five tissues in the DO mice as shown in Figure 4A. (i) SNP association profile for mt-Nd5 in heart as shown in Figure 4C. (j) Protein-protein correlations between the three candidates and known hypertrophic markers. The bicor P values between the respective markers and each locus candidate gene are listed
Genes (31): NDUFB11, NDUFA2, NDUFS4, NDUFA12, NDUFS8, NDUFA9, NDUFS6, NDUFAF2, MT-ND1, NDUFS1, NDUFA7, NDUFS5, NDUFA10, NDUFB4, NDUFB6, NDUFS2, NDUFS7, NDUFB10, NDUFB7, NDUFA3, NDUFC2, NDUFB8, NDUFV2, NDUFB5, MT-ND4, NDUFA5, NDUFA6, NDUFS3, NDUFB3, NDUFV1, MT-ND2
